Source: Rummagene, which extracts columns of genes from supplementary tables. Genes are given as human symbols even where the study used another organism, and not in the table's order.

Genes (32): ADCY5, ARAP1, ARHGEF9, ASMTL, C9orf72, CAMK2D, CNKSR2, CNTN4, DOCK1, EARS2, EIF4E, ENTPD2, EWSR1, FAH, GABRB1, GOLT1B, HCN2, KCNQ3, MAOA, MBLAC1, MBNL1, MLC1, MPP2, NEK7, PLCL1, PYCARD, RBMX, SNX14, SNX5, SRR, TRIM36, UBE4A
Column: genes-11-00256.nxml--Gene
Caption: 33 proteins were identified as significantly different with FDR < 0.3 and Log2FC >|0.4| (**Table 2**)  Differentially expressed proteins in the dorsolateral prefrontal cortex between individuals who died by suicide and non-suicide death. These proteins presented a false discovery rate (FDR) < 0.3, no missing values in any of the samples, absolute Log2 fold change (FC) > 0.4, and were sorted by ascending FDR. Intensity makes reference to the signal intensity of detected ions as a function of the mass-to-charge ratio detected by nano-flow liquid chromatography–electrospray tandem mass spectrometry. * Log2FC (Suicide/Non-suicide). ** Student’s t-test. *** p-value and FDR after adjustment for body mass index (BMI) using a linear regression modelSuicideKCNQ3MBLAC1TRIM36RBMXADCY5ENTPD2NEK7SNX5FAHMLC1MBNL1CBPC1HCN2PLCL1DOCK1CNTN4CNKSR2CAMK2DEIF4EUBE4ASRRGABRB1MPP2EARS2EWSR1SNX14ARAP1MAOAARHGEF9PYCARDASMTLGOLT1BC9orf72

Paper: PMC7140872
